Paper: PMC4523944
Source: Rummagene, which extracts columns of genes from supplementary tables. Genes are given as human symbols even where the study used another organism, and not in the table's order.

Column: fncel-09-00289.pdf-6-Unnamed_0
Genes (15): COXFA4 MRPS18C MRPS22 MRPS6 MT-ND2 MTIF3 MTRR MUL1 NAPG NDUFA12 NDUFA2 NDUFAF3 NDUFB5 NDUFB6 NDUFC2

Column: fncel-09-00289.pdf-6-Unnamed_1
Genes (15): NDUFV3 NLRX1 OPA1 PDHX PI4KB POLG PPP2R1A PSMC4 PTPN11 ROMO1 SDHAF1 SDHC SFXN4 SIRT3 SIRT5

Column: fncel-09-00289.pdf-6-Unnamed_2
Genes (15): SLC25A15 SLC25A32 SLC25A44 SOD1 STAR STOML2 SURF1 TMEM143 TMX4 TOMM20L TOMM40 TSPO VDAC1 VPS25 YWHAZ

Column: fncel-09-00289.pdf-7-Unnamed_0
Genes (24): ATP4B ATP5F1B ATP5F1C ATP5F1D ATP5F1E ATP6V1D CASP9 COX17 COX6A1 COX7C COXFA4 CYCS HTRA2 LRRK2 MT-ND2 NDUFA2 NDUFB5 NDUFB6 NDUFC2 NDUFV3 PPA1 SDHC UBE2G2 VDAC1

Column: DataSheet1.PDF-0-Gene_Symbol
Caption: was performed by means of Fluoro-Jade C (FJC) analysis as described in the Figures **S4E,F**  Click here for additional data file
Genes (39): ABLIM1 ADGRL2 AMOTL2 APOE BMPR1A BST2 CA14 CGNL1 CRIP1 CSTPP1 DGAT1 DUSP6 FIGNL2 FRG1 GBGT1 GPC3 HMGB3 ITM2B KCNK12 KIFC1 KRTAP4-11 LETM1 LFNG LHX2 MTMR14 NR6A1 PODXL PRAG1 PRSS8 REC8 SALL2 SIRAL2 SLC2A14 SON SPNS2 TOMM20L ZDHHC3 ZFP41 ZSWIM4

Column: DataSheet1.PDF-1-REEP6
Caption: was performed by means of Fluoro-Jade C (FJC) analysis as described in the Figures **S4E,F**  Click here for additional data file
Genes (35): B3GALT6 CAMK2N2 CDC16 CENPN CHAC1 DMRTA2 DROSHA ECHDC1 ECI1 EPS8L1 EVPL EXTL3 FADS2 GJC1 GPR162 JARID2 KIF1A MGAT5 NDUFA12 NDUFB5 NR2C2AP NREP NRSN2 PCDH1 PPM1N RBMS1 RRAS2 SDHC TAGLN TMEM82 USP54 ZBTB45 ZNF248 ZNF260 ZNF462

Column: DataSheet1.PDF-2-POLR2J2
Caption: was performed by means of Fluoro-Jade C (FJC) analysis as described in the Figures **S4E,F**  Click here for additional data file
Genes (41): ACTG2 ATAT1 ATP1B1 BLOC1S2 CALM2 CBX5 CHST6 COL5A1 DES DMAC2 EPS15L1 FAM222B GTF2F2 HES5 IRF7 JDP2 MEF2D MKNK2 MRPL9 NAB2 NAP1L1 NHERF1 NPEPL1 PAIP1 PEX14 PLD2 PRR12 RALB RPL21 RTL10 SH2D5 SLC35H1 SMARCAL1 TCP1 TERF1 TFIP11 TTLL4 TXLNA USP39 VASH1 ZNF268

Column: DataSheet1.PDF-3-GPM6B
Caption: was performed by means of Fluoro-Jade C (FJC) analysis as described in the Figures **S4E,F**  Click here for additional data file
Genes (37): ALPG ARHGEF4 ATP9A BRD1 CPOX CTSB CXXC5 DCAF16 DTD1 ESRP2 FHL2 GID4 JAGN1 KBTBD11 KDM4A KIFC2 KRT81 LAMP5 MYL12A NLRX1 NOTCH3 NUP35 OLA1 ORMDL3 PJA1 POLR1C PRMT2IP REPS1 SPIRE2 SYTL1 TXNL1 USP48 VPS35L ZFP62 ZNF302 ZNF658 ZNF775

Column: DataSheet1.PDF-4-RAB8A
Caption: was performed by means of Fluoro-Jade C (FJC) analysis as described in the Figures **S4E,F**  Click here for additional data file
Genes (37): BCR CBX1 CCL24 CDK10 CDPF1 COA4 COIL CORO7 DDX27 EED ENO3 FBXL6 FKBP9 GLI4 GUF1 HACL1 IP6K2 KPNB1 METTL25B MRPS18C MTA2 NUP107 PFKM PNMA8A PTPRK SLC25A32 TMEM143 TMEM37 TOLLIP TPRA1 TSNAX TSPOAP1 TSR1 UBALD2 USP9X WWC1 ZNF561

Column: DataSheet1.PDF-5-JRK
Caption: was performed by means of Fluoro-Jade C (FJC) analysis as described in the Figures **S4E,F**  Click here for additional data file
Genes (37): ACAD9 ALYREF ANO10 C1orf56 CCDC106 CCDC61 CDK5RAP1 COG1 EFEMP2 FASN FXR1 GPANK1 HSPA5 IQSEC2 LPCAT3 LRP8 MEMO1 NFE2L1 PIP4K2B PXDN RAD54L RIOK3 RNF130 RPL23A SATB1 SHARPIN SLC25A51 SLC35E2B SMC2 TESC TET1 TSR3 UBE4B WIZ YTHDF1 ZFP36L2 ZNF71

Column: DataSheet1.PDF-6-STOML1
Caption: was performed by means of Fluoro-Jade C (FJC) analysis as described in the Figures **S4E,F**  Click here for additional data file
Genes (39): AK3 ALMS1 ASAH1 BAIAP2L1 CDCA2 CIB2 CTPS2 DDIT4L EMILIN2 GARIN5A GORASP2 H4C12 HLA-A LYPD1 MGRN1 MRPS14 NCBP1 NCK2 NCKAP5L NCOA4 NUBP1 OSBPL7 OVCA2 PLXNA1 RFX7 ROR1 RUNX3 SERPINH1 SHISA4 SIRT3 SMARCD1 SPHK2 SULF2 TET1 TMBIM4 TMEM145 TPGS2 USP16 YWHAB

Column: DataSheet1.PDF-7-CDK2AP2
Caption: was performed by means of Fluoro-Jade C (FJC) analysis as described in the Figures **S4E,F**  Click here for additional data file
Genes (37): ABTB1 APTX ARHGEF10L ATP6V1D CDYL2 CFAP298 DACT3 DRAP1 E2F3 FBXL20 FNTA GTF2IRD1 ITSN2 KIF24 MAF MYO19 NAIF1 NDST2 NMT1 PCNX4 PEPD POU3F2 PRKRIP1 RBM10 RPL24 RPS23 SLC16A3 SNAPC2 SRSF11 TBCA TESK1 THRAP3 TLK2 TMEM184B TRMT10C ZFP36L1 ZNF738

Column: DataSheet1.PDF-8-SLC29A1
Caption: was performed by means of Fluoro-Jade C (FJC) analysis as described in the Figures **S4E,F**  Click here for additional data file
Genes (36): ABCA9 ABCC5 ABHD11 ADD2 APOL2 ARMC5 CCDC9B CD79A CNOT10 DCUN1D3 DTL DUT ECE2 EVL FKBP4 GALNT16 GPN2 GRB10 GUCY2F H2AC13 HEMK2 IP6K3 KCNK15 LIN37 OGA PAGR1 PAQR3 PIGX POLR1G RNF10 SLC41A3 STAR TCEAL8 TTC12 UBE2G2 USP36

Column: DataSheet1.PDF-9-DHX58
Caption: was performed by means of Fluoro-Jade C (FJC) analysis as described in the Figures **S4E,F**  Click here for additional data file
Genes (36): BNIP2 C8orf44-SGK3 CEP170B CNIH3 DLG3 ENHO FANCG FBXO10 FKBP2 H3-4 IGBP1 IGF2BP3 KIAA1671 KMT2C LMNB2 METTL21A MT-ND2 NDUFAF7 NDUFV3 PCED1A PHOSPHO1 QSOX1 RBFA RFX1 RNF126 RRP8 SEC31B SUSD4 SZRD1 TAF1C TCF3 TMEM238 TMEM65 UCK2 VAT1 ZMYND8

Column: DataSheet1.PDF-10-STARD3
Caption: was performed by means of Fluoro-Jade C (FJC) analysis as described in the Figures **S4E,F**  Click here for additional data file
Genes (38): ACACB ARHGAP1 CALML6 CCDC78 CDH2 E2F1 ELSPBP1 EMC7 ERBB2 FASTKD1 GBF1 HMGXB3 HNRNPA2B1 IER2 IQGAP2 KLHL17 LTBP4 MEX3D MIER2 NDUFC2 NSDHL NUP54 NUSAP1 QPRT RAB3A RIOX1 RNF149 RNF181 SMARCB1 SNX6 TBX21 TNFAIP8 UTP3 UVSSA WDR90 ZBED11 ZNF324B ZNF326

Column: DataSheet1.PDF-11-NSA2
Caption: was performed by means of Fluoro-Jade C (FJC) analysis as described in the Figures **S4E,F**  Click here for additional data file
Genes (37): ACOT1 ADAMTS10 ADAT2 AP3D1 CC2D2B CCDC178 CHD5 CWC27 CXCL1 DFFA EIF2B3 GRPEL1 HGSNAT HYPK LAMA1 LRRC26 LRRC59 MCOLN3 NDUFA2 NFYC NIPA2 NOL8 NPC2 PIF1 PLS1 PRELID3A PSMB3 PTRH1 STAT2 TADA3 TARDBP TCTN1 THOC3 TLCD5 TRIP12 UPF1 ZNF467

Column: DataSheet1.PDF-12-ZNF497
Caption: was performed by means of Fluoro-Jade C (FJC) analysis as described in the Figures **S4E,F**  Click here for additional data file
Genes (38): ABLIM3 ARPC4-TTLL3 AS3MT CAST DEXI DIPK1A EFNB1 ELOVL6 GEMIN7 GLS GRK2 GRK3 HERC3 HLA-B IL13RA1 INCENP LCE1D NTN1 NXPE2 OSGEPL1 PCDHGB3 POLR3H PRKAG3 RNF216 RPL7 SEZ6L2 SHOC1 SPATA2L SSR1 STRA6 TOMM40 TP53I3 TRNAU1AP TSSC4 WNT3 XRCC3 ZBTB43 ZC3HAV1

Column: DataSheet1.PDF-13-VPS25
Caption: was performed by means of Fluoro-Jade C (FJC) analysis as described in the Figures **S4E,F**  Click here for additional data file
Genes (37): BRK1 CARMIL1 CATSPERE CHCHD10 CHD3 CROCC DHCR7 DHFR DMPK DNMT1 DPYSL4 DUSP23 GSS H4C4 HRK HTRA1 INSIG1 KIAA0586 LBR LTK MMP9 MYO1B NASP NENF PPP1R14B PSMD1 PXN RGS21 SCARB2 SIRT5 SOCS4 SRRM3 TKFC TOR2A TTC9C WNT1 ZNF765

Column: DataSheet1.PDF-14-NLGN2
Caption: was performed by means of Fluoro-Jade C (FJC) analysis as described in the Figures **S4E,F**  Click here for additional data file
Genes (38): A1BG ACD AGER ALDH3A2 ARFRP1 B3GALT4 C17orf67 CAPRIN1 CARD19 CENPP CHCHD7 CILK1 COPS6 DLG1 ETV7 GLB1 GPSM1 HNRNPC ID3 IGFBP2 KDM4B KRTAP13-1 MCF2L MCUR1 MNT MTRR NRBP2 RAB17 RAP1B RNF26 SERPINF1 SLC39A13 SMAD4 SNRPD2 TTC23 UBFD1 UNC5B ZNHIT3

Column: DataSheet1.PDF-15-ZNRF3
Caption: was performed by means of Fluoro-Jade C (FJC) analysis as described in the Figures **S4E,F**  Click here for additional data file
Genes (39): ADA AREG ARHGAP33 ASCL3 ATP5F1B CDH7 CNST COXFA4 CRLF1 DCP1A DPPA2 GFM2 HDAC3 LRRIQ1 MESP1 MPDU1 NRDC OR13C3 PABPC5 PIAS4 PKD1L3 POGZ PRLHR RABEP2 RMI1 SLC60A1 SND1 SNTN SPATA21 SRP14 SRSF5 STX10 STX4 TEPSIN TMEM9 TRMT5 WDR49 XPO7 YWHAZ

Column: DataSheet1.PDF-16-LINGO1
Caption: was performed by means of Fluoro-Jade C (FJC) analysis as described in the Figures **S4E,F**  Click here for additional data file
Genes (37): ARHGAP19 ARL9 ATF7IP BRI3 CARNMT1 CEMIP CFAP65 CNBD1 CRAT CSAG1 FSIP2 FUT1 GABPB1 GNL3 H2AC7 ITIH4 KDELR2 KDM4C LILRA1 LYPLAL1 MRPL37 MRPS6 MUC3A NOL10 NOP14 NVL REEP5 RFC5 RYR2 SAXO1 SGCD SLC6A8 SMAD7 TMEM42 TSPAN32 TTC17 USP42

Column: DataSheet1.PDF-17-LGALS3BP
Caption: was performed by means of Fluoro-Jade C (FJC) analysis as described in the Figures **S4E,F**  Click here for additional data file
Genes (37): ACAA2 ANAPC1 ARL8A ARMC6 ASAH2 ATL2 BSCL2 CNTN1 COX17 DBN1 DYNLL1 EMC8 FAM53C FCRL5 HMOX1 HSPBP1 IFI6 IL40 KSR2 LOXHD1 MINDY4 MNX1 NAPSA NBEAL1 NSUN7 OR1F1 POMGNT1 POU1F1 RAB1B SELENOS SFRP5 SHB SNRPE SURF1 TM4SF1 VWF WHRN

Column: DataSheet1.PDF-18-HMG20B
Caption: was performed by means of Fluoro-Jade C (FJC) analysis as described in the Figures **S4E,F**  Click here for additional data file
Genes (39): AIDA ANXA2 AP1S3 ASH1L CCDC83 CTSZ DBT DMKN GPRIN2 HCAR1 HEXD HIP1R KBTBD12 KCNH5 KRTAP5-3 LEMD1 LIM2 MAPK15 MOB3C MT1H P2RY1 PROCA1 PRR7 RPA3 SIRPB1 SIX1 SLC25A15 SPATA32 SPDYE3 STAP1 SYT1 TEKT4 TEX35 THPO TLR3 TLR6 TMEM62 ZMYM6 ZNF20

Column: DataSheet1.PDF-19-DEFB131
Caption: was performed by means of Fluoro-Jade C (FJC) analysis as described in the Figures **S4E,F**  Click here for additional data file
Genes (39): ABCA6 APOB CADM1 CCDC141 CCDC28B CDT1 CENPVL2 CSNK2B FARP2 FBXO3 FHAD1 GALNT18 GDF10 GPX2 HIGD2B INSRR LEPROT LILRB4 LUZP1 M6PR MACROD1 MPP4 NINJ2 PHC1 PLA2G4F POF1B PTPRU RNF24 SLC24A2 SMN1 SPPL2B SPSB3 SRRM4 TASOR2 TBC1D31 TMC6 TRIM45 WDR5 ZNF3

Column: DataSheet1.PDF-20-KRTAP2-1
Caption: was performed by means of Fluoro-Jade C (FJC) analysis as described in the Figures **S4E,F**  Click here for additional data file
Genes (34): ABCG4 ACSM2B BEST3 C11orf16 CAPSL CFAP46 CLDN12 CPVL CYP27C1 DDX54 DPYSL5 ESRRB GABARAP KCNS3 KLHL42 LGALS9C MARK2 NEURL3 OCA2 OR51E1 PADI6 PPP2R1A PRR5 PTGR3 RABGEF1 RENBP RETN RTP3 SPATA45 ST6GALNAC6 SZT2 TGIF1 USP32 ZNF233

Column: DataSheet1.PDF-21-TUBB2A
Caption: was performed by means of Fluoro-Jade C (FJC) analysis as described in the Figures **S4E,F**  Click here for additional data file
Genes (34): ACKR1 ARHGAP9 ATPAF1 B3GNT7 BARHL2 C6orf58 CD180 CPNE5 CTRL CYP26C1 F11 FAM178B FNDC3A GCG HRNR IGFBP6 METTL24 MRC1 NKAIN3 OR6Y1 PHYKPL POTEA PRKAA1 RPSA S100A7A SCN4B SELPLG SH2D4B SNX3 SP140 TAS2R31 ZNF41 ZNF662 ZNF681

Column: DataSheet1.PDF-22-ABCA17P
Caption: was performed by means of Fluoro-Jade C (FJC) analysis as described in the Figures **S4E,F**  Click here for additional data file
Genes (37): ATP8B3 CCN4 CFAP43 CFL1 CLRN1 CSMD2 EHBP1L1 FAM222A H2BC1 HRG IGFL3 KRTAP25-1 LHFPL5 LIPI LRRC4C MIF4GD MTCL2 OOEP OR51B6 PIM2 PLIN1 PPIP5K1 PRAMEF4 RBM20 ROBO2 SPATA31A3 ST8SIA5 SULT6B1 SVEP1 TEKT3 TGFA TTPA UNC13A USF2 ZC3H12D ZNF229 ZNF69

Column: DataSheet1.PDF-23-FRMPD4
Caption: was performed by means of Fluoro-Jade C (FJC) analysis as described in the Figures **S4E,F**  Click here for additional data file
Genes (37): ABI3BP ACSBG1 ADAM21 ADAMTSL2 ADAMTSL4 AKAP4 BATF C20orf202 CASR CELA3A DEFB108B DIRAS2 EIF3G EPHA4 FOXJ2 GALC GBP7 GIMAP6 KCTD13 KLHL38 KRT83 LCE6A MT3 MYBBP1A MYO6 NCAPG2 NLGN1 NOSTRIN OR11L1 PCSK1 PLCH1 PPIC RASA4B SIT1 SLC51A SMPD1 ZBTB20

Column: DataSheet1.PDF-24-LIAS
Caption: was performed by means of Fluoro-Jade C (FJC) analysis as described in the Figures **S4E,F**  Click here for additional data file
Genes (34): ADISSP ARHGAP35 ATM ATP4B BCL10 CACNA1G CEP15 CFAP52 CHUK EEF1B2 ETFRF1 FHL2 FRMD1 GFM1 INTS13 KIAA1671 KLHL10 LDLRAP1 METTL15 MT1E MYO3A NLRP11 PTTG1IP R3HCC1 RPRD1B SACK1D SYT5 TAF8 TDRD9 TIPRL TRUB1 TXNL4A UBE2I WTAP

Column: DataSheet1.PDF-25-NFAT5
Caption: was performed by means of Fluoro-Jade C (FJC) analysis as described in the Figures **S4E,F**  Click here for additional data file
Genes (41): ACAT1 ACOT9 ARID5A AUP1 BBX BICD2 CCDC93 CDAN1 DCAF13 DCTN1 EIF4A2 F11R GALNT1 GLRX2 GTF2H5 H1-10 KCNAB2 LIMA1 LONRF3 MCM3AP MRPL46 MXD4 NETO2 NFIB NR5A2 NUP160 OSBP PER1 PPP2R2A RBM8A RECQL5 SGTA SLC16A14 SLC5A11 SMARCA5 STX6 TIMP3 TLCD3A UBN1 ZNF512 ZZZ3

Column: DataSheet1.PDF-26-PAFAH1B1
Caption: was performed by means of Fluoro-Jade C (FJC) analysis as described in the Figures **S4E,F**  Click here for additional data file
Genes (40): AKAP12 AP3B1 ATP1A4 BTBD1 CACNB3 CCDC59 CCL7 CCNO CD151 CKMT1A CSTF2 CXCL12 DNAAF5 DOK3 F5 GPALPP1 GPI HSBP1 IL11RA KCNJ6 KHSRP KIF2C MMP25 MYH11 NCK1 NEO1 NIPBL OPA1 PDZD11 PI4KB PPIE PPP1R37 PRDX2 SMYD2 SOX15 TECR TNIP2 TSPO UBE2V1 UBE4A

Column: DataSheet1.PDF-27-POMT2
Caption: was performed by means of Fluoro-Jade C (FJC) analysis as described in the Figures **S4E,F**  Click here for additional data file
Genes (40): AAMP ANKS6 ATF3 ATF4 C3orf80 F2R FAF2 FBN2 FLT4 GIT1 GYG1 HTATIP2 ICA1 IDH2 IPO5 KIAA0040 MAJIN MAP1B MLPH MOK NAPG NHP2 NUCB1 PEX6 PRELID3B PTPN11 RASSF1 RFC4 S100A11 SAP30L SCD5 SHQ1 SLC1A1 SPAG9 SPTBN2 STMN1 TAF1B TLCD2 TLR9 VASN

Column: DataSheet1.PDF-28-TMEM177
Caption: was performed by means of Fluoro-Jade C (FJC) analysis as described in the Figures **S4E,F**  Click here for additional data file
Genes (41): ADRB1 ANKRD18B ATAD3A B2M B4GALT5 CD2BP2 CIAO2A DDX10 DNAJA3 ELP2 ERCC8 EXOC5 FLYWCH2 GOLM2 HSPD1 METAP1 MTIF3 MXRA7 NAA15 NFYA NKRF PCNP PDHX PLAG1 PROCR PRPS1 RFWD3 RILPL2 ROMO1 RSRC2 SLC25A44 SLC39A1 SNRNP25 SNRNP40 SPR SYNJ1 TUBB6 UGT2B7 YIF1A YIPF3 ZNG1E

Column: DataSheet1.PDF-29-APOA1BP
Caption: was performed by means of Fluoro-Jade C (FJC) analysis as described in the Figures **S4E,F**  Click here for additional data file
Genes (41): ANAPC7 AXIN2 CAPN1 CDKN2C COX6A1 CPSF1 CYCS DDX23 DNAJB6 GNE HSP90AB1 ICAM2 ISG15 LCN12 LMO4 MALSU1 MAP3K5 MIMS1 MMD MORF4L2 PGAM2 PSME2 RNASE1 RNASET2 RPF1 RPS15A RPS2 RREB1 SERTAD2 SESTD1 SRSF2 SUMO1 TMEM121B TMSB4X TMX2 TOP1 TSPAN6 TUBA1C UBAC1 VDR WNT5A

Column: DataSheet1.PDF-30-PDCD6
Caption: was performed by means of Fluoro-Jade C (FJC) analysis as described in the Figures **S4E,F**  Click here for additional data file
Genes (38): C1QBP CBR3 CFLAR CLEC2D CNKSR2 CNPY1 CYB5R1 DDX21 DHPS DNAJA1 DUSP15 ELP6 EPRS1 ERCC3 FNTB GPC1 GSTO1 HEATR1 HMGCR LITAF NABP2 NBR1 NCF1 NCOR1 NDUFB6 PHACTR3 PMM2 POLA2 POLR3E PSMC4 RUVBL2 SLC35E2B SNX10 SQSTM1 UFC1 YY1AP1 ZFAND5 ZNF329

Column: DataSheet1.PDF-31-LTV1
Caption: was performed by means of Fluoro-Jade C (FJC) analysis as described in the Figures **S4E,F**  Click here for additional data file
Genes (38): ARPC1A AURKB B9D1 CACYBP CCT3 CHD4 CHRM3 DNAJB1 DUSP8 EMC6 ENO1 ENTPD6 FOXE1 GP9 GRN HNRNPL HOXA9 HSP90AA1 HSPG2 HTRA2 IFFO1 MAP4 MLLT10 PHF23 PHKA2 PIGL PREP PTGES3 ROBO4 RPL39 RUFY3 SHISA5 SMC4 SRPRB SYNGR2 TMX4 TTC14 UBE2S

Column: DataSheet1.PDF-32-LYRM4
Caption: was performed by means of Fluoro-Jade C (FJC) analysis as described in the Figures **S4E,F**  Click here for additional data file
Genes (39): AAAS ABHD17A ALG11 ALKBH3 ARHGDIB ATP5F1C ATP5F1D DDAH1 EPC2 GNB2 HNRNPAB HSPA8 KIAA0232 MAP7 MEF2C NKX3-1 NOL4L NPEPPS NUP133 OGFR OR2D3 PLEKHA8 PMCH RFC2 RIPPLY2 RNF175 RNF187 SCRN2 SCYL1 SECISBP2 SLC35C1 SLC68A1 SMG6 SOD1 STOML2 TMUB1 TRAPPC14 UBE3A ZC3H15

Column: DataSheet1.PDF-33-MBNL2
Caption: was performed by means of Fluoro-Jade C (FJC) analysis as described in the Figures **S4E,F**  Click here for additional data file
Genes (38): AGAP3 ATAD3B ATXN10 BANF1 CD63 CDK19 COX7C CSTF3 DDX6 DIABLO DNM1 EHD4 EIF3L FAM3C FOXN2 GSG1 HBZ HELT HES4 HNRNPK JMJD7 MAP1LC3B MGA MT2A MUL1 MZT2B NKX2-5 OR6K6 PAF1 PPP2R5C PSMC2 RHBDD1 SFXN4 SPP2 STAU1 STX2 TMEM89 UQCC4

Column: DataSheet1.PDF-34-MEN1
Caption: was performed by means of Fluoro-Jade C (FJC) analysis as described in the Figures **S4E,F**  Click here for additional data file
Genes (32): ATP5F1E CAPZB CD81 DARS1 DAW1 ENY2 EXT2 GPHRB HAT1 HUWE1 IARS2 LHFPL2 MED11 MMADHC MRPL17 MRPL23 MZT1 NDUFAF3 PPA1 PRPSAP1 RAB1A RBM23 RFLNB SAC3D1 TAGLN2 TJP2 TNK2 TSLIG3B VDAC1 VPS33A ZFAT ZNF800

Column: DataSheet1.PDF-35-POLG
Caption: was performed by means of Fluoro-Jade C (FJC) analysis as described in the Figures **S4E,F**  Click here for additional data file
Genes (34): ANXA2R APOBEC4 ARL16 BHLHA9 BSX BYSL CCDC74A CFAP20 CLDN22 CNTRL COMMD3 CORO1B EIF3E EIF3K EIF4G2 ERCC6L LBX1 LSM12 MAP2K1 NFX1 NISCH NRN1 ODC1 PDAP1 PELO PLS3 PRPF31 PURB RBM18 SNAI3 SORBS2 TPST2 YBEY ZNF451

Column: DataSheet1.PDF-36-ADCY4
Caption: was performed by means of Fluoro-Jade C (FJC) analysis as described in the Figures **S4E,F**  Click here for additional data file
Genes (18): ASIC2 C18orf32 CASP9 CHCT1 DCAF10 DDX49 EOLA2 FANK1 H2AZ1 HFE IGF2 KIAA1549L MAST4 OR51S1 PLPP5 SDHAF1 UBE2M VPS35
